Paper: PMC7967327
Source: Rummagene, which extracts columns of genes from supplementary tables. Genes are given as human symbols even where the study used another organism, and not in the table's order.

Column: ijerph-18-02518-s001.xlsx-ST1-Unnamed_13
Caption: Click here for additional data file
Genes (125): ANKRD55 JAZF1 ZFP36L1 TGFBR3 SP140 PTPRK TCF7 STAT3 PLXNC1 EVI5 ZNHIT3 UBASH3B ERG OS9 DIPK1A RGS1 IRF5 BACH2 NLRC5 CBLB LPIN3 BCL9L STAT4 LBH PITPNM2 ZBTB38 TBX6 RREB1 INAVA CNR2 WWOX VANGL2 JAK1 TYK2 MTHFR MYBPC3 CIMAP1B CD200R1 CD226 IQCB1 ESPN INTS8 GRB2 ZMIZ1 MAF ZBTB7B RASGRF1 PDE3B IL12A IKZF3 TXK ZC3HAV1 PLEC CLEC16A PHLDB1 VMP1 IFITM2 ELMO1 NR1D1 ETS1 CD86 TIMMDC1 PHGDH RGS14 LEF1 AFF1 RMI2 MALT1 SH2B3 PRR5L RNF185 LCK SOCS1 BATF RUNX3 GRAP2 TAGAP IL2RA GFI1 UBAC2 PRXL2B ATXN1 SLC2A4RG FOXP1 SYDE2 TRAF3 SLC30A7 NCF4 TRIM14 GATA3 CYP24A1 LRRIQ4 CSF2RB IFNGR2 TNFAIP8 CD58 MARCHF1 BCL10 LPP L3MBTL3 PUS10 TNFRSF1A ETV7 SLAMF7 ALPK2 SLC9B1 SMARCA4 TSGA10IP MAPK1 TOX2 MAP3K14 TENT4A TNFSF14 PVR HOXA1 EPS15L1 SAE1 JADE2 MERTK MPV17L2 TNIP3 GNG2 ADCY3 IL7R CHST12

Column: ijerph-18-02518-s001.xlsx-ST2-Unnamed_18
Caption: Click here for additional data file
Genes (12): DIPK1A BCL10 SLC30A7 INTS8 HLA-DRB1 GFI1 TNIP3 HOXA1 NLRC5 GNG2 TXK TNFRSF1A

Column: ijerph-18-02518-s001.xlsx-ST2-Unnamed_19
Caption: Click here for additional data file
Genes (20): MYBPC3 SLC30A7 GNG2 ETS1 BCL10 GRB2 ZMIZ1 EPS15L1 INTS8 ADCY3 RGS14 TNIP3 HLA-A AFF1 UBASH3B TXK LPP STAT3 PVR NR1D1

Column: ijerph-18-02518-s001.xlsx-ST2-Unnamed_20
Caption: Click here for additional data file
Genes (54): TEAD2 KEAP1 MAPK1 ETV7 CSF2RB STAT3 RUNX3 IFNGR2 EPS15L1 TOX2 BATF OS9 GRAP2 SLC9B1 NCF4 CHST12 IQCB1 LPIN3 RMI2 MALT1 ZFP36L1 PVR RREB1 TNFAIP8 SPRED2 TNFSF14 TENT4A CIMAP1B TAGAP CLEC16A TSGA10IP PTPRK INTS8 PHGDH SLC30A7 IL7R NR1D1 SYDE2 WWOX GATA3 ASF1A GRB2 TNIP3 TBX6 MPV17L2 MAF MTHFR CYP24A1 SAE1 ATXN1 STAT4 GNG2 IFITM2 PLEC
